Paper: PMC3273934
Source: Rummagene, which extracts columns of genes from supplementary tables. Genes are given as human symbols even where the study used another organism, and not in the table's order.

Column: grsb-6-2012-043.nxml--Motif
Caption: also to the STAT6 and STATx motifs of chemokine (C-C motif) ligand 7 (Ccl7) (**Table 1**)  Predicted motifs and the associated transcription factors that bind and potentially influence expression of target genes at various time pointsSTAT6STAT5BSTAT1, STAT2, STAT3, STAT4, STAT5A, STAT5B, STAT6STAT5ALEF1GATA2CREB1, CREM, ATF1, ATF2, ATF3, ATF4, ATF7SMAD4SREBP1
Genes (5): CREB1, STAT6, LEF1, STAT5A, STAT5B

Column: grsb-6-2012-043.nxml--Transcription_Factor_s
Genes (7): GATA2, STAT5A, STAT5B, LEF1, SREBF1, STAT6, SMAD4
